Paper: PMC12702325 (part 2 of 3)
Source: Rummagene, which extracts columns of genes from supplementary tables. Genes are given as human symbols even where the study used another organism, and not in the table's order.

Column: mmc2.xlsx-Table_S2B-Uniprot_Gene
Genes (394): ABCA2 ABCA3 ABCA7 ABCB11 ABCC1 ACE ACP2 ACVR2A ACVR2B ADAM10 ADAM15 ADAM17 ADAM22 ADAM9 ADCY3 ADCY6 ADCY7 ADGRA3 ADGRE5 ADGRG6 ADGRL1 ADORA2A ANKH ANO6 ANO9 APLP2 ATG9A ATP13A1 ATP13A2 ATP13A3 ATP1A1 ATP1A3 ATP1B1 ATP1B3 ATP2B4 ATP6V0A2 ATRN BCAM BMPR1A BMPR2 BSG BST2 BTN2A1 BTN3A1 BTN3A2 BTN3A3 C1orf159 CADM1 CCR10 CD151 CD27 CD300A CD320 CD37 CD38 CD40 CD44 CD46 CD47 CD48 CD53 CD55 CD58 CD59 CD63 CD70 CD74 CD79A CD79B CD83 CD86 CD9 CDC50A CDH11 CDH8 CELSR2 CHPT1 CHRM3 CLDND1 CLN3 CLSTN1 CNNM2 CNNM3 CNNM4 CPD CSF2RB CXCL16 CXCR3 CXCR4 DAG1 DAGLB DCBLD1 DCBLD2 DDR1 DDR2 DISP2 DLK1 DSC1 DSG1 EBP ECE1 ELFN1 ELFN2 EMB EMP3 ENTPD1 EPCAM ERBB3 ERMP1 ESAM EVI2B F11R F2R F2RL3 FAM171A2 FAS FCGR2B FCGRT FLT3 FLVCR1 FLVCR2 FZD2 FZD3 FZD6 FZD7 GFRA3 GGT1 GGT7 GPNMB GPR155 GPR179 GPR180 GPRC5C HLA-A HLA-B HLA-C HLA-E HM13 HYAL2 ICAM1 ICAM2 ICAM3 ICAM5 ICOSLG IFNAR1 IFNAR2 IFNGR1 IGF1R IGF2R IGFLR1 IGSF8 IL10RB IL17RA IL17RB IL21R IL27RA IL2RG IL4R IL5RA IL6ST INSR ITFG1 ITGA3 ITGA4 ITGAL ITGAV ITGB1 ITGB2 ITGB3 ITGB7 ITM2B ITM2C JAG1 KCNA3 KISS1R L1CAM LAMP1 LAMP2 LDLR LMAN2 LMAN2L LMBR1 LMBRD1 LMBRD2 LNPEP LRFN1 LRIG2 LRP1 LRP4 LRP5 LRP6 LRRC25 LRRC32 LRRC38 LY75 LYSMD3 M6PR MCAM MEGF8 MELTF MERTK MET MFSD6 MFSD8 MPZL1 MR1 MS4A1 MUC1 NCAM1 NCSTN NECTIN1 NECTIN2 NEMP1 NEO1 NGFR NLGN2 NOTCH1 NOTCH2 NPC1 NPTN NRROS NUP210 P2RX4 P2RX7 PANX1 PCNX1 PECAM1 PGAP6 PIEZO1 PIGO PIGT PIK3IP1 PLPP1 PLXNA1 PLXNA3 PLXNA4 PLXNB1 PLXNB2 PLXNB3 PLXNC1 PLXND1 PODXL PODXL2 PRNP PRSS21 PSEN1 PSEN2 PTCH1 PTK7 PTPRA PTPRD PTPRF PTPRU QSOX1 QSOX2 RECK RHBDF2 RNF149 RPN1 RTN4RL2 RYK S1PR4 SCAP SCARB1 SCARB2 SDC1 SELPLG SEMA4A SEMA4B SEMA4C SEMA4D SEMA4F SEMA7A SERINC1 SERINC3 SIDT1 SIDT2 SIGIRR SIT1 SLC11A2 SLC12A2 SLC12A4 SLC12A6 SLC12A7 SLC12A9 SLC15A4 SLC16A1 SLC16A7 SLC17A5 SLC19A1 SLC19A2 SLC1A4 SLC1A5 SLC20A2 SLC22A14 SLC22A5 SLC23A2 SLC26A2 SLC26A6 SLC29A1 SLC29A2 SLC2A1 SLC2A5 SLC2A6 SLC30A1 SLC31A1 SLC33A1 SLC37A2 SLC37A4 SLC38A1 SLC38A2 SLC38A5 SLC39A10 SLC39A14 SLC39A6 SLC3A2 SLC41A3 SLC43A1 SLC43A2 SLC43A3 SLC44A1 SLC44A2 SLC44A5 SLC47A1 SLC4A7 SLC4A8 SLC5A3 SLC5A6 SLC61A1 SLC6A6 SLC6A9 SLC7A1 SLC7A5 SLC7A6 SLC8B1 SLC9A1 SLC9A6 SORT1 SPINT2 SPN SPPL2B SSR1 SSTR3 STIM1 STT3B SUSD3 SYP SYPL1 TAS1R3 TECTA TGFBR1 TGOLN2 THY1 TLR9 TM7SF3 TM9SF1 TM9SF2 TM9SF3 TM9SF4 TMEM106B TMEM131L TMEM161A TMEM178B TMEM245 TMEM62 TMEM63A TMEM63B TMEM67 TMEM87A TMX3 TMX4 TNFRSF10A TNFRSF10D TNFRSF14 TNFRSF17 TNFRSF18 TNFRSF1A TNFRSF1B TNFRSF25 TNFRSF8 TPCN1 TREML2 TRPV2 TSPAN14 TSPAN33 TSPAN4 TTYH3 TXNDC15 UBAC2 UNC93B1 VSIG2 VSIR ZDHHC5 ZFYVE27

Column: mmc2.xlsx-Table_S2C-Overlapped_CSPs_between_NGE_WGA-HRP
Genes (262): ABCA2 ABCA3 ABCA7 ABCC1 ACE ACP2 ACVR2A ACVR2B ADAM10 ADAM15 ADAM17 ADAM22 ADAM9 ADCY3 ADGRA3 ADGRE5 ADGRG6 ADGRL1 ANO6 ANO9 APLP2 ATG9A ATP1B1 ATP1B3 ATP6V0A2 ATRN BCAM BMPR2 BSG BST2 BTN2A1 C1orf159 CADM1 CD151 CD27 CD37 CD38 CD40 CD44 CD46 CD47 CD48 CD53 CD55 CD58 CD59 CD63 CD70 CD74 CD79A CD79B CD83 CDC50A CDH8 CELSR2 CLDND1 CLN3 CNNM2 CNNM3 CNNM4 CPD CSF2RB CXCR3 DAG1 DCBLD1 DCBLD2 DISP2 DSG1 ECE1 ELFN1 ELFN2 EMB EMP3 ENTPD1 EPCAM ERBB3 ERMP1 ESAM F11R F2R F2RL3 FAM171A2 FAS FCGRT FLT3 GGT1 GGT7 GPR180 HLA-C HLA-E HYAL2 ICAM1 ICAM2 ICAM3 ICAM5 ICOSLG IFNAR1 IFNAR2 IFNGR1 IGF1R IGF2R IGSF8 IL10RB IL17RA IL17RB IL27RA IL2RG IL4R IL5RA IL6ST INSR ITGA3 ITGA4 ITGAL ITGAV ITGB1 ITGB2 ITGB3 ITGB7 JAG1 KCNA3 L1CAM LAMP1 LAMP2 LDLR LMAN2 LMAN2L LMBRD1 LNPEP LRFN1 LRIG2 LRP1 LRP4 LRP5 LRP6 LRRC32 LRRC38 LY75 M6PR MCAM MEGF8 MELTF MERTK MET MPZL1 MR1 NCAM1 NCSTN NECTIN1 NEMP1 NEO1 NGFR NOTCH1 NPC1 NPTN NRROS NUP210 P2RX4 P2RX7 PANX1 PECAM1 PGAP6 PIEZO1 PIGT PLXNA1 PLXNA3 PLXNB1 PLXNB2 PLXNB3 PLXNC1 PLXND1 PODXL PODXL2 PRNP PRSS21 PTCH1 PTK7 PTPRF PTPRU QSOX2 RNF149 RPN1 RTN4RL2 RYK S1PR4 SCAP SCARB1 SCARB2 SELPLG SEMA4A SEMA4B SEMA4C SEMA4D SEMA4F SEMA7A SERINC3 SIDT1 SIDT2 SLC11A2 SLC12A2 SLC12A6 SLC12A7 SLC12A9 SLC15A4 SLC1A4 SLC1A5 SLC23A2 SLC26A2 SLC26A6 SLC29A1 SLC29A2 SLC2A1 SLC38A1 SLC39A10 SLC39A14 SLC39A6 SLC3A2 SLC43A1 SLC43A3 SLC44A1 SLC44A2 SLC44A5 SLC4A7 SLC5A3 SLC6A6 SLC6A9 SLC7A1 SLC8B1 SLC9A6 SORT1 SPINT2 SPPL2B SSR1 STIM1 STT3B SYPL1 TGFBR1 TGOLN2 THY1 TLR9 TM9SF1 TM9SF3 TMEM106B TMEM131L TMEM178B TMEM245 TMEM62 TMEM67 TMEM87A TMX3 TMX4 TNFRSF17 TNFRSF1A TNFRSF1B TNFRSF25 TNFRSF8 TREML2 TSPAN33 TSPAN4 TTYH3 TXNDC15 VSIR

Column: mmc2.xlsx-Table_S2C-CSPs_unique_to_NGE
Genes (181): ABCC5 ACHE ADGRA2 ADGRE2 ADGRL2 ALCAM AMIGO1 AMN ANO5 BTN1A1 BTN2A2 C19orf38 CADM4 CASD1 CD109 CD164 CD180 CD200 CD274 CD276 CD28 CD4 CD5 CD6 CD68 CD7 CD96 CDH5 CDH6 CDHR1 CDON CEACAM1 CHL1 CLDN12 CLEC1B CNTN1 CNTN3 CSPG4 CYSLTR1 DGCR2 DPEP1 DPEP2 DSC2 DSG2 EFNA1 EFNA3 EFNA4 EFNA5 EFNB1 ENPEP ENPP4 ENTREP3 EVC2 FAM171B FAM174A FAP FAT1 FAT4 FGFR4 FGFRL1 FKRP FNDC10 GDPD5 GINM1 GLMP GPC1 GPC3 GPR107 GPR132 GPR55 HLA-DPA1 HLA-DPB1 HLA-DQA1 HLA-DQB2 HLA-DRA IFNGR2 IL10RA IL12RB2 IL2RB IL6R ITGA1 ITGA5 ITGAM ITGB4 JAG2 JAM2 JAM3 KIAA0319 KIRREL1 LAIR1 LGR4 LILRB1 LINGO3 LPAR5 LRFN3 LRFN4 LRIG3 LRP10 LRP11 LRRN1 LY9 MCOLN1 MDGA1 MFAP3 MICA MILR1 MPZL2 MRC2 MSLN MST1R NRCAM NRP1 NRXN1 OSTM1 P2RX1 PCDH1 PCDH17 PCDH18 PCDHGA7 PCDHGC3 PDCD1 PDGFRA PGAP1 PIGR PLXDC2 PTGIR PTPRC PTPRM PTPRS RNF13 RNF43 ROBO1 RTN4R S1PR2 SCNN1B SDK2 SELL SHISA7 SIGLEC12 SIGLEC5 SIGLEC6 SLC12A5 SLC2A4 SLC37A3 SLC39A8 SLC46A1 SLC52A2 SLC60A2 SLC6A15 SLC9A7 SLCO3A1 SMO SPPL2A STIMATE STS SUCO SUSD1 SUSD2 SV2A TBXA2R TEK THSD1 TLR1 TMEFF1 TMEM132A TMEM179B TMEM231 TMEM25 TMEM87B TMPRSS13 TNFRSF11A TNFRSF9 TPBG TSHR TSPAN1 TSPAN3 TSPAN31 TSPAN8 TSPAN9 TYRO3 ULBP3

Column: mmc2.xlsx-Table_S2C-CSPs_unique_to_WGA-HRP
Genes (132): ABCB11 ADCY6 ADCY7 ADORA2A ANKH ATP13A1 ATP13A2 ATP13A3 ATP1A1 ATP1A3 ATP2B4 BMPR1A BTN3A1 BTN3A2 BTN3A3 CCR10 CD300A CD320 CD86 CD9 CDH11 CHPT1 CHRM3 CLSTN1 CXCL16 CXCR4 DAGLB DDR1 DDR2 DLK1 DSC1 EBP EVI2B FCGR2B FLVCR1 FLVCR2 FZD2 FZD3 FZD6 FZD7 GFRA3 GPNMB GPR155 GPR179 GPRC5C HLA-A HLA-B HM13 IGFLR1 IL21R ITFG1 ITM2B ITM2C KISS1R LMBR1 LMBRD2 LRRC25 LYSMD3 MFSD6 MFSD8 MS4A1 MUC1 NECTIN2 NLGN2 NOTCH2 PCNX1 PIGO PIK3IP1 PLPP1 PLXNA4 PSEN1 PSEN2 PTPRA PTPRD QSOX1 RECK RHBDF2 SDC1 SERINC1 SIGIRR SIT1 SLC12A4 SLC16A1 SLC16A7 SLC17A5 SLC19A1 SLC19A2 SLC20A2 SLC22A14 SLC22A5 SLC2A5 SLC2A6 SLC30A1 SLC31A1 SLC33A1 SLC37A2 SLC37A4 SLC38A2 SLC38A5 SLC41A3 SLC43A2 SLC47A1 SLC4A8 SLC5A6 SLC61A1 SLC7A5 SLC7A6 SLC9A1 SPN SSTR3 SUSD3 SYP TAS1R3 TECTA TM7SF3 TM9SF2 TM9SF4 TMEM161A TMEM63A TMEM63B TNFRSF10A TNFRSF10D TNFRSF14 TNFRSF18 TPCN1 TRPV2 TSPAN14 UBAC2 UNC93B1 VSIG2 ZDHHC5 ZFYVE27

Column: mmc2.xlsx-Table_S2D-Uniprot_Gene
Genes (263): ABCA2 ABCA7 ABCC1 ACE ACP2 ADAM10 ADAM15 ADAM22 ADGRA3 ADGRE5 ADGRG6 ADGRV1 ANO6 ANO9 APLP2 ATP1B1 ATP1B3 ATP6V0A2 ATRN BSG BST2 BTN2A1 C19orf38 C1orf159 CADM1 CADM4 CD109 CD151 CD180 CD200 CD276 CD38 CD44 CD46 CD47 CD48 CD53 CD58 CD59 CD63 CD68 CD7 CD70 CD74 CD83 CD96 CDC50A CDH5 CDH8 CDON CELSR2 CLDN12 CLDND1 CNNM2 CNNM3 CNNM4 CNTN1 CPD CSF2RB CXCR3 DAG1 DCBLD1 DISP2 ECE1 EFNA1 EFNA3 EFNA4 EFNA5 ELFN1 EMB EMP3 ENPP4 ENTPD1 EPCAM ERBB3 ERMP1 ESAM F11R FAM171B FAT1 FAT4 FCGRT FGFR4 FGFRL1 FLT3 GDPD5 GGT1 GGT7 GLMP GPC3 GPR107 GPR180 HLA-C HLA-DRA HLA-E HYAL2 ICAM1 ICAM2 ICAM3 ICAM5 ICOSLG IFNAR1 IFNAR2 IFNGR2 IGF1R IGF2R IGSF8 IL10RB IL17RA IL17RB IL21R IL27RA IL2RG IL4R IL5RA IL6R IL6ST INSR ITGA3 ITGA4 ITGAL ITGAV ITGB1 ITGB2 ITGB3 JAG1 L1CAM LAMP1 LAMP2 LDLR LINGO1 LMAN2 LMAN2L LNPEP LRFN1 LRFN3 LRIG2 LRIG3 LRP1 LRP10 LRP4 LRP5 LRP6 LRRC32 LRRC38 LY75 LY9 M6PR MCAM MDGA1 MEGF8 MELTF MERTK MET MFAP3 MPZL1 MR1 NCSTN NECTIN1 NEMP1 NEO1 NOTCH1 NPC1 NPTN NRCAM NRROS NUP210 P2RX4 P2RX7 PANX1 PCDH18 PDGFRA PECAM1 PGAP6 PIEZO1 PIGR PIGT PLXDC2 PLXNA1 PLXNA3 PLXNB2 PLXNC1 PLXND1 PODXL PODXL2 PRNP PRSS21 PTCH1 PTK7 PTPRC PTPRF PTPRK PTPRM PTPRU QSOX2 RNF13 RNF149 RNF43 RPN1 S1PR4 SCARB1 SCARB2 SELPLG SEMA4A SEMA4B SEMA4D SIDT1 SIDT2 SIGLEC12 SLC12A7 SLC12A9 SLC1A4 SLC1A5 SLC23A2 SLC26A2 SLC29A1 SLC29A2 SLC2A1 SLC38A1 SLC39A14 SLC39A6 SLC39A8 SLC3A2 SLC44A1 SLC44A2 SLC46A1 SLC4A7 SLC5A3 SLC6A6 SLC6A9 SLC7A1 SLC9A7 SORT1 SPPL2A SSR1 STIM1 STT3B SUSD1 SV2A SYPL1 TCTN3 THSD1 THY1 TLR9 TM9SF1 TM9SF3 TMEM106B TMEM131L TMEM178B TMEM179B TMEM62 TMEM87A TMX4 TNFRSF11A TNFRSF17 TNFRSF8 TREML2 TSHR TSPAN31 TTYH3 TXNDC15 TYRO3 VSIR

Column: mmc2.xlsx-Table_S2E-Uniprot_Gene
Genes (343): ABCA2 ABCA3 ABCA7 ABCC1 ACP2 ACVR2A ACVR2B ADAM10 ADAM15 ADAM17 ADAM22 ADAM9 ADCY3 ADCY7 ADGRA3 ADGRE5 ADGRG6 ANKH ANO6 ANO9 APLP2 ATG9A ATP13A1 ATP13A2 ATP13A3 ATP1A1 ATP1A3 ATP1B1 ATP1B3 ATP2B3 ATP2B4 ATP6V0A2 ATRN BMPR1A BMPR2 BSG BST2 BTN2A1 BTN3A1 BTN3A2 BTN3A3 C1orf159 C5orf15 CADM1 CCR10 CD151 CD27 CD300A CD320 CD37 CD38 CD44 CD46 CD47 CD48 CD53 CD58 CD59 CD63 CD70 CD74 CD83 CD86 CD9 CDC50A CDH8 CHPT1 CHRM3 CLDND1 CLN3 CNNM2 CNNM3 CNNM4 CPD CSF2RB CXCL16 CXCR4 DAG1 DAGLB DCBLD1 DCBLD2 DDR1 DDR2 DISP2 DSC1 DSG1 EBP ECE1 ELFN1 EMB EMP3 ENTPD1 EPCAM ERBB3 ERMP1 ESAM F11R F2RL3 FAM171A2 FAS FCGR2B FCGRT FLVCR1 FZD3 FZD6 FZD7 GFRA3 GGT1 GGT7 GPR108 GPR180 HFE HLA-A HLA-B HLA-C HLA-DRA HLA-E HM13 HYAL2 ICAM1 ICAM2 ICAM3 ICOSLG IFNAR1 IFNAR2 IFNGR1 IGF1R IGF2R IGFLR1 IGSF8 IL10RB IL17RB IL21R IL27RA IL2RG IL5RA IL6ST INSR ITFG1 ITGA3 ITGA4 ITGAL ITGAV ITGB1 ITGB2 ITGB3 ITGB7 ITM2C JAG1 KCNA3 KISS1R KREMEN2 L1CAM LAMP1 LAMP2 LDLR LMAN2 LMAN2L LMBR1 LMBRD2 LNPEP LRFN1 LRP4 LRP6 LRRC15 LRRC25 LRRC32 LRRC38 LY75 M6PR MCAM MELTF MERTK MET MFAP3 MFSD6 MPZL1 MR1 MS4A1 NCSTN NECTIN1 NECTIN2 NEMP1 NEO1 NGFR NOTCH1 NOTCH2 NPC1 NPTN NRROS NUP210 P2RX7 PANX1 PGAP6 PIEZO1 PIGO PIGT PIK3IP1 PLPP1 PLXNA1 PLXNA3 PLXNB1 PLXNB2 PLXNC1 PLXND1 PODXL PODXL2 PRNP PRSS21 PSEN1 PSEN2 PTCH1 PTK7 PTPRA PTPRF QSOX2 RECK RHBDF2 RNF149 RNFT1 RPN1 RYK S1PR4 SCAP SCARB1 SCARB2 SDC1 SELPLG SEMA4A SEMA4B SEMA4C SEMA4D SEMA7A SERINC1 SERINC3 SIDT1 SIDT2 SIGIRR SIT1 SLC11A2 SLC12A2 SLC12A4 SLC12A6 SLC12A7 SLC12A9 SLC15A4 SLC16A1 SLC16A7 SLC19A1 SLC19A2 SLC1A4 SLC1A5 SLC20A2 SLC22A5 SLC23A2 SLC26A2 SLC26A6 SLC29A1 SLC29A2 SLC2A1 SLC2A5 SLC30A1 SLC31A1 SLC33A1 SLC37A2 SLC37A4 SLC38A1 SLC38A2 SLC38A5 SLC39A10 SLC39A14 SLC39A6 SLC3A2 SLC41A3 SLC43A1 SLC43A2 SLC43A3 SLC44A1 SLC44A2 SLC44A5 SLC46A1 SLC47A1 SLC4A7 SLC5A3 SLC5A6 SLC61A1 SLC6A6 SLC6A9 SLC71A1 SLC7A1 SLC7A5 SLC7A6 SLC8B1 SLC9A1 SLC9A6 SORT1 SPINT2 SPPL2B SSR1 STIM1 STT3B SYP SYPL1 TAS1R3 TGFBR1 TGOLN2 THY1 TLR9 TM9SF1 TM9SF2 TM9SF3 TM9SF4 TMED7 TMEM106B TMEM131L TMEM161A TMEM178B TMEM245 TMEM62 TMEM63A TMEM63B TMEM67 TMEM87A TMX3 TMX4 TNFRSF10A TNFRSF17 TNFRSF18 TNFRSF1A TNFRSF1B TNFRSF25 TNFRSF8 TPCN1 TREML2 TRPV2 TSPAN14 TSPAN33 TSPAN4 TXNDC15 UBAC2 UNC93B1 ZDHHC5 ZFYVE27

Column: mmc2.xlsx-Table_S2F-Uniprot_Gene
Genes (658): ABCA1 ABCA2 ABCA5 ABCA7 ABCB1 ABCC1 ABCC2 ABCC4 ABCC5 ACE ACE2 ACHE ACP2 ACVR1 ACVR2A ACVR2B ADAM10 ADAM15 ADAM17 ADAM22 ADAM23 ADAM9 ADCY3 ADCY9 ADGRA2 ADGRA3 ADGRB3 ADGRE2 ADGRE5 ADGRG2 ADGRG6 ADGRL1 ADGRL2 ADGRL3 ADGRV1 ADORA1 ADRA2C AGTR1 ALCAM ALPL AMIGO1 AMIGO2 AMIGO3 ANO5 ANO6 ANPEP ANTXR1 APLP2 APP ASIC1 ATG9A ATP1A1 ATP1B1 ATP1B2 ATP1B3 ATP6V0A2 ATRN BACE1 BCAM BMPR2 BOC BSG BST2 BTN2A1 C19orf38 C1orf159 C3orf80 CA12 CACHD1 CACNA1C CACNG8 CADM1 CADM2 CADM3 CADM4 CALCRL CD101 CD109 CD151 CD164 CD1D CD274 CD276 CD302 CD34 CD36 CD40 CD44 CD46 CD47 CD55 CD58 CD59 CD63 CD7 CD70 CD80 CD82 CD83 CDC50A CDCP1 CDH1 CDH10 CDH12 CDH15 CDH18 CDH2 CDH23 CDH24 CDH3 CDH4 CDON CELSR1 CELSR2 CELSR3 CHODL CLDN12 CLDND1 CLMP CLSTN3 CNNM2 CNNM3 CNNM4 CNTFR CNTN1 CNTNAP1 CPD CPM CR2 CRHR1 CSF1 CSPG4 CSPG5 CXADR CXCL16 DAG1 DCBLD1 DCBLD2 DCHS1 DDR2 DGCR2 DISP1 DISP2 DLK2 DLL1 DPEP1 DPP4 DSC2 DSC3 DSG1 DSG2 ECE1 EDNRA EFNA1 EFNA2 EFNA3 EFNA4 EFNA5 EFNB1 EFNB2 EFNB3 EGFR ELAPOR2 ELFN1 ELFN2 EMB EMP1 EMP3 ENPEP ENPP1 ENPP4 ENPP5 ENTPD1 ENTREP3 EPCAM EPHA2 EPHA3 EPHA4 EPHA5 EPHA7 EPHB1 EPHB2 EPHB3 EPHB4 EPHB6 ERBB2 ERBB3 ERBB4 ESAM F11R F2R F3 FAM171A1 FAM171A2 FAM171B FAM174A FAM174B FAP FAS FAT1 FAT3 FAT4 FCGRT FGFR1 FGFR2 FGFR3 FGFR4 FGFRL1 FKRP FLRT1 FLRT3 FLT1 FLT4 FNDC10 FOLH1 FOLR1 FRAS1 FREM2 FRRS1 FZD10 FZD4 FZD9 GABBR2 GAS1 GDPD5 GFRA1 GFRA2 GFRA3 GGT1 GGT7 GINM1 GLMP GPC1 GPC3 GPC5 GPM6B GPR107 GPR108 GPR20 GPR27 GPR37 GRID1 GRID2 GRM8 HEG1 HLA-B HLA-C HLA-DPA1 HLA-DPB1 HLA-DRA HYAL2 ICAM1 ICAM2 ICAM5 ICOSLG IFNAR1 IFNAR2 IFNGR1 IFNGR2 IGDCC3 IGDCC4 IGF1R IGF2R IGSF1 IGSF3 IGSF8 IGSF9 IGSF9B IL10RB IL13RA1 IL17RA IL17RB IL17RC IL17RD IL18R1 IL1R1 IL1RAP IL27RA IL4R IL6ST INSR ITFG1 ITGA1 ITGA11 ITGA2 ITGA3 ITGA4 ITGA5 ITGA6 ITGA7 ITGA8 ITGA9 ITGAV ITGB1 ITGB3 ITGB4 ITGB5 ITGB8 JAG1 JAG2 JAM2 JAM3 KCNA3 KDR KIAA0319 KIAA1549L KIRREL1 KIT KITLG KREMEN1 L1CAM LAMP1 LAMP2 LAMP3 LAYN LDLR LEPR LGR4 LIFR LINGO1 LINGO3 LMAN2 LMAN2L LMBRD1 LNPEP LPAR3 LPL LRFN1 LRFN3 LRFN4 LRFN5 LRIG1 LRIG2 LRIG3 LRP1 LRP10 LRP11 LRP2 LRP3 LRP4 LRP5 LRP6 LRP8 LRRC24 LRRC32 LRRC4 LRRC4B LRRTM4 LSAMP M6PR MCAM MCOLN1 MDGA1 MDGA2 MEGF8 MELTF MERTK MET MFAP3 MFAP3L MFSD2A MICA MICB MME MPZL1 MPZL2 MPZL3 MRC2 MST1R MTNR1A MXRA8 NCAM1 NCAM2 NCR3LG1 NCSTN NECTIN1 NECTIN2 NECTIN3 NEGR1 NEMP1 NEO1 NFASC NKAIN1 NKAIN3 NLGN1 NMUR1 NOTCH1 NOTCH3 NPC1 NPR1 NPTN NPY5R NRCAM NRP1 NRP2 NRXN2 NT5E NTRK1 NTRK2 NTRK3 NUP210 OSMR OSTM1 P2RX4 PANX1 PCDH1 PCDH10 PCDH17 PCDH18 PCDH19 PCDH20 PCDH7 PCDH8 PCDH9 PCDHB14 PCDHGA11 PCDHGA7 PCDHGA9 PCDHGB1 PCDHGB7 PCDHGC3 PCDHGC4 PDGFRA PGAP1 PGAP6 PIEZO1 PIGT PLAUR PLPP1 PLXDC2 PLXNA1 PLXNA2 PLXNA3 PLXNB1 PLXNB2 PLXNC1 PLXND1 PODXL PODXL2 PRNP PROCR PRTG PTCH1 PTGER2 PTGER3 PTGFRN PTH1R PTK7 PTPRD PTPRF PTPRG PTPRJ PTPRK PTPRM PTPRO PTPRS PTPRU PTPRZ1 PVR QSOX2 RELT RET RGMA RHBDF2 RNF128 RNF13 RNF130 RNF149 RNF150 RNF43 ROBO1 ROBO2 ROR1 ROR2 RPN1 RTN4R RTN4RL2 RYK S1PR1 S1PR2 S1PR3 S1PR5 SCAP SCARB1 SCARB2 SCARF2 SCN1B SCN2A SCN3B SCN4B SDK1 SDK2 SELL SEMA4B SEMA4C SEMA4D SEMA4F SEMA4G SEMA6A SEMA6B SEMA6D SEMA7A SERINC5 SEZ6L2 SGCB SGCE SIDT2 SIRPA SLC11A2 SLC12A2 SLC12A4 SLC12A5 SLC12A6 SLC12A7 SLC12A9 SLC15A1 SLC15A2 SLC15A4 SLC19A1 SLC19A2 SLC1A3 SLC1A4 SLC1A5 SLC22A23 SLC22A5 SLC23A2 SLC24A2 SLC26A2 SLC29A1 SLC29A2 SLC29A4 SLC2A1 SLC2A12 SLC2A13 SLC2A4 SLC36A4 SLC38A1 SLC39A10 SLC39A14 SLC39A6 SLC39A8 SLC3A2 SLC43A1 SLC44A1 SLC44A2 SLC44A5 SLC45A4 SLC46A1 SLC4A7 SLC52A2 SLC5A3 SLC60A1 SLC60A2 SLC6A11 SLC6A15 SLC6A17 SLC6A6 SLC6A8 SLC6A9 SLC7A1 SLC7A2 SLC7A3 SLC9A6 SLC9A7 SLCO2A1 SLCO3A1 SLCO4A1 SLCO4C1 SLCO5A1 SLITRK1 SLITRK3 SLITRK5 SMO SORCS2 SORL1 SORT1 SPPL2A SPPL2B SSR1 STIM1 STT3B SUCO SUSD2 SUSD5 SV2A SYPL1 TBXA2R TCTN2 TCTN3 TENM1 TENM3 TENM4 TFPI TGFBR1 TGFBR2 TGFBR3 THBD THSD1 THY1 TLR1 TLR5 TLR6 TM9SF1 TM9SF3 TMC7 TMEFF1 TMEM132A TMEM132E TMEM178A TMEM178B TMEM179B TMEM219 TMEM231 TMEM245 TMEM25 TMEM62 TMEM63A TMEM63B TMEM63C TMEM67 TMEM87A TMEM87B TMEM8B TMEM9 TMPRSS13 TNFRSF11A TNFRSF19 TNFRSF1A TNFRSF21 TNFRSF8 TPBG TPBGL TRHDE TSPAN13 TSPAN14 TSPAN15 TSPAN2 TSPAN3 TSPAN31 TSPAN33 TSPAN4 TSPAN6 TSPAN8 TSPAN9 TTYH3 TXNDC15 TYRO3 UGT8 ULBP2 ULBP3 UNC5A UNC5B UPK1B VASN VIPR1 VSIG10 VSIR VSTM4

Column: mmc2.xlsx-Table_S2G-Uniprot_Gene
Genes (574): ABCA2 ABCA3 ABCA7 ABCB1 ABCC1 ABCC10 ABCC4 ABCC5 ACP2 ACVR1 ACVR1B ACVR2A ACVR2B ADAM10 ADAM11 ADAM15 ADAM17 ADAM22 ADAM23 ADAM9 ADCY3 ADCY6 ADCY9 ADCYAP1R1 ADGRA2 ADGRA3 ADGRB2 ADGRB3 ADGRE5 ADGRG6 ADGRL1 ADGRL2 ADGRL3 ADIPOR2 ALCAM ALPL AMIGO1 AMIGO2 AMIGO3 ANKH ANO6 ANTXR1 ANTXR2 APLP2 APP ASIC1 ATG9A ATP13A1 ATP13A2 ATP13A3 ATP1A1 ATP1A3 ATP1B1 ATP1B2 ATP1B3 ATP2B2 ATP2B4 ATP6V0A2 ATRN ATRNL1 BACE2 BCAM BMPR1A BMPR2 BOC BSG BST2 BTN2A1 C1orf159 C5orf15 CA12 CACHD1 CADM1 CADM4 CALCRL CD109 CD151 CD274 CD276 CD302 CD320 CD44 CD46 CD47 CD55 CD58 CD59 CD63 CD82 CD9 CDC50A CDH1 CDH10 CDH2 CDH24 CDH3 CDON CELSR1 CELSR2 CELSR3 CHPT1 CLDND1 CLN3 CLSTN1 CLSTN3 CNNM2 CNNM3 CNNM4 CNTFR CNTN1 CNTNAP1 CNTNAP2 CPD CPM CR2 CSF1 CSPG4 CSPG5 CXADR CXCL16 CXCR4 DAG1 DAGLB DCBLD1 DCBLD2 DCHS1 DDR1 DDR2 DGCR2 DISP1 DISP2 DLL1 DPP4 DSC1 DSC2 DSC3 DSG1 DSG2 EBP ECE1 EDNRA EFNA5 EFNB1 EFNB2 EFNB3 EGFR ELAPOR2 ELFN1 ELFN2 EMB ENPP1 ENTREP3 EPHA2 EPHA3 EPHA4 EPHA7 EPHB1 EPHB2 EPHB3 EPHB4 ERBB2 ERBB3 ERBB4 ERMP1 F11R F2R F3 FAM171A1 FAM171A2 FAM171B FAS FAT1 FAT4 FCGRT FGFR1 FGFR2 FGFR3 FGFR4 FGFRL1 FLRT3 FLT1 FLT4 FLVCR1 FLVCR2 FRAS1 FREM2 FRRS1 FZD1 FZD2 FZD3 FZD5 FZD6 FZD7 FZD9 GABBR2 GAS1 GFRA1 GFRA3 GGT7 GINM1 GJA1 GP1BB GPC1 GPC2 GPC3 GPC4 GPC6 GPR155 GPR180 GPR50 GRAMD1B GRID1 HEG1 HLA-A HLA-B HLA-C HLA-DPA1 HLA-DPB1 HLA-E HM13 HYAL2 ICAM5 ICOSLG IFNAR1 IFNAR2 IFNGR1 IGDCC4 IGF1R IGF2R IGSF3 IGSF8 IL10RB IL13RA1 IL17RA IL18R1 IL1RAP IL27RA IL4R IL6ST INSR ITFG1 ITGA1 ITGA2 ITGA3 ITGA4 ITGA5 ITGA6 ITGA7 ITGA8 ITGA9 ITGAV ITGB1 ITGB3 ITGB4 ITGB5 ITGB8 ITM2B ITM2C JAG1 JAG2 JAM2 JAM3 KIAA1549L KIRREL1 KIT KREMEN1 L1CAM LAMP1 LAMP2 LAYN LDLR LEPR LGR4 LIFR LINGO1 LMAN2 LMAN2L LMBRD2 LNPEP LPL LRFN1 LRFN3 LRFN5 LRIG1 LRIG2 LRIG3 LRP1 LRP11 LRP1B LRP2 LRP4 LRP5 LRP6 LRP8 LRRC15 LRRC24 LRRC4B LRRTM4 LYSMD3 M6PR MCAM MCOLN1 MDGA1 MDGA2 MEGF10 MEGF8 MERTK MET MFAP3 MFAP3L MFSD6 MFSD8 MICA MME MMP16 MPZL1 MRC2 MXRA8 MYADM NCAM1 NCAM2 NCR3LG1 NCSTN NECTIN1 NECTIN2 NECTIN3 NEGR1 NEMP1 NEO1 NETO2 NFASC NGFR NLGN1 NLGN2 NOTCH1 NOTCH2 NOTCH3 NPC1 NPTN NRCAM NRN1 NRP1 NRP2 NUP210 P2RY1 PANX1 PCDH1 PCDH10 PCDH17 PCDH18 PCDH19 PCDH20 PCDH7 PCDH9 PCDHGA11 PCDHGC3 PCDHGC4 PCNX1 PGAP1 PGAP6 PIEZO1 PIGO PIGT PKD2 PKHD1L1 PLAUR PLPP1 PLPP3 PLXDC2 PLXNA1 PLXNA2 PLXNA3 PLXNA4 PLXNB1 PLXNB2 PLXND1 PODXL PODXL2 PRNP PROCR PRRT3 PRTG PSEN1 PSEN2 PTCH1 PTGFRN PTK7 PTPRA PTPRF PTPRG PTPRJ PTPRK PTPRM PTPRO PTPRS PTPRU PTPRZ1 PVR QSOX1 QSOX2 RECK RHBDF2 RNF130 RNF149 RNFT1 ROBO1 ROBO2 ROR1 ROR2 RPN1 RTN4R RTN4RL2 RYK S1PR1 S1PR3 SCAP SCARB1 SCARB2 SCARF2 SCN5A SDC1 SDC2 SDK1 SDK2 SEMA4B SEMA4C SEMA4D SEMA4F SEMA4G SEMA6A SEMA6B SEMA6D SEMA7A SERINC1 SEZ6L2 SGCB SGCE SIDT2 SIRPA SLC12A2 SLC12A4 SLC12A6 SLC12A7 SLC12A9 SLC15A4 SLC16A1 SLC16A7 SLC19A1 SLC19A2 SLC1A1 SLC1A3 SLC1A4 SLC1A5 SLC1A6 SLC20A2 SLC22A23 SLC22A5 SLC23A2 SLC26A2 SLC26A6 SLC29A1 SLC29A2 SLC2A1 SLC2A12 SLC30A1 SLC31A1 SLC33A1 SLC37A4 SLC38A1 SLC38A2 SLC38A4 SLC38A9 SLC39A10 SLC39A14 SLC39A6 SLC3A2 SLC41A3 SLC43A2 SLC44A1 SLC44A2 SLC44A5 SLC47A1 SLC4A4 SLC4A7 SLC52A2 SLC5A3 SLC5A6 SLC61A1 SLC6A11 SLC6A15 SLC6A8 SLC6A9 SLC7A1 SLC7A2 SLC7A3 SLC7A5 SLC7A6 SLC8A1 SLC9A1 SLC9A6 SLCO4A1 SLITRK3 SLITRK5 SMO SORL1 SORT1 SSR1 STIM1 STT3B SUCO SUSD5 SV2A SYP SYPL1 TCTN2 TCTN3 TENM1 TENM3 TENM4 TFPI TGFBR1 TGFBR2 TGFBR3 TGOLN2 THSD1 TM9SF1 TM9SF2 TM9SF3 TM9SF4 TMEFF1 TMEM106B TMEM131L TMEM132A TMEM132E TMEM161A TMEM179B TMEM231 TMEM245 TMEM62 TMEM63A TMEM63B TMEM67 TMEM87A TMEM9 TMX3 TMX4 TNFRSF10D TNFRSF11A TPBG TPCN1 TRHDE TSPAN14 TSPAN15 TSPAN3 TSPAN33 TSPAN4 TSPAN6 TSPAN9 TTYH2 TTYH3 TXNDC15 TYRO3 UBAC2 UGT8 ULBP1 ULBP2 ULBP3 UNC5B UNC5C UNC93B1 VASN VLDLR ZDHHC5 ZFYVE27

Column: mmc2.xlsx-Table_S2H-Uniprot_Gene
Genes (583): ABCA1 ABCA2 ABCA3 ABCA5 ABCA7 ABCB4 ABCC1 ABCC2 ABCC4 ABCC5 ACE ACE2 ACP2 ADAM10 ADAM15 ADAM17 ADAM19 ADAM22 ADAM23 ADAM9 ADCY3 ADCY9 ADGRA2 ADGRA3 ADGRB3 ADGRE5 ADGRG1 ADGRG2 ADGRG6 ADGRL1 ADGRL2 ADGRL3 ADGRV1 ADRA2C ALCAM ALPL AMIGO1 AMIGO2 AMIGO3 ANO6 ANPEP ANTXR1 APLP2 APP ATG9A ATP1B1 ATP1B2 ATP1B3 ATP6V0A2 ATRAID ATRN BACE1 BCAM BCAN BMPR2 BOC BSG BST2 BTN2A1 BTN2A2 C19orf38 C1orf159 CA12 CACHD1 CACNG6 CADM1 CADM2 CADM4 CALCRL CASD1 CD101 CD109 CD151 CD164 CD1D CD274 CD276 CD302 CD34 CD40 CD44 CD46 CD47 CD55 CD58 CD59 CD63 CD70 CD82 CDC50A CDCP1 CDH10 CDH18 CDH2 CDH4 CDH6 CDON CEACAM5 CEACAM6 CELSR1 CELSR2 CELSR3 CHODL CHRNA5 CLDN12 CLDND1 CLSTN2 CLSTN3 CNNM2 CNNM3 CNNM4 CNTFR CNTN1 CNTNAP1 CPD CPM CR2 CSPG4 CSPG5 CXADR CXCL16 DAG1 DCBLD1 DCBLD2 DCHS1 DDR2 DGCR2 DISP1 DISP2 DPP4 DSC2 DSC3 DSG1 DSG2 ECE1 EFNA1 EFNA2 EFNA3 EFNA4 EFNA5 EFNB1 EFNB2 EFNB3 EGFR ELAPOR2 ELFN1 ELFN2 EMB EMP3 ENPEP ENPP1 ENPP4 ENPP5 ENTREP3 EPCAM EPHA2 EPHA3 EPHA4 EPHA5 EPHA7 EPHB1 EPHB2 EPHB3 EPHB4 EPHB6 ERBB2 ERBB3 ERMP1 ESAM F11R F2R F3 FAM171A1 FAM171A2 FAM171B FAS FAT1 FAT4 FCGRT FGFR1 FGFR2 FGFR3 FGFR4 FGFRL1 FKRP FLRT1 FLRT3 FLT1 FLT3 FLT4 FNDC10 FOLH1 FOLR1 FRAS1 FREM2 FRRS1 FURIN FZD4 FZD9 GABBR2 GABRB3 GAS1 GDPD5 GFRA1 GGT1 GGT7 GINM1 GLMP GPC1 GPC3 GPC5 GPM6B GPR107 GPR108 GPR155 GPR180 GPR20 GRID1 GRID2 GRM8 HEG1 HLA-B HLA-C HLA-DRA HYAL2 ICAM1 ICAM4 ICAM5 ICOSLG IFNAR1 IFNAR2 IFNGR1 IFNGR2 IGDCC3 IGDCC4 IGF1R IGF2R IGSF3 IGSF8 IGSF9 IGSF9B IL10RB IL13RA1 IL17RA IL17RB IL17RD IL18R1 IL1R1 IL1RAP IL27RA IL4R IL6R IL6ST INSR ITFG1 ITGA1 ITGA11 ITGA2 ITGA3 ITGA4 ITGA5 ITGA6 ITGA7 ITGA8 ITGA9 ITGAV ITGB1 ITGB3 ITGB4 ITGB5 JAG2 JAM2 JAM3 KDR KIAA1549L KIRREL1 KIT KITLG KREMEN1 L1CAM LAMP1 LAMP2 LAMP3 LAYN LDLR LEPR LGR4 LIFR LINGO1 LINGO3 LMAN2 LMAN2L LMBRD1 LNPEP LPAR3 LRFN1 LRFN3 LRFN4 LRFN5 LRIG1 LRIG2 LRIG3 LRP1 LRP10 LRP11 LRP12 LRP1B LRP2 LRP3 LRP4 LRP5 LRP6 LRP8 LRRC15 LRRC24 LRRC32 LRRC4 LRRC4B LRRC4C LRRTM4 LSAMP M6PR MCAM MCOLN1 MDGA1 MDGA2 MEGF8 MELTF MERTK MET MFAP3 MFAP3L MFSD2A MICA MICB MME MMP16 MPZL1 MPZL2 MR1 MRC2 MUC13 MXRA8 NCAM1 NCAM2 NCR3LG1 NCSTN NECTIN1 NECTIN2 NECTIN3 NEGR1 NEMP1 NEO1 NFASC NIPAL2 NKAIN1 NKAIN3 NOTCH1 NPC1 NPR1 NPTN NRCAM NRP1 NT5E NTRK1 NTRK2 NTRK3 NUP210 OSMR OSTM1 P2RX4 PAM PANX1 PCDH1 PCDH10 PCDH17 PCDH18 PCDH19 PCDH20 PCDH7 PCDH9 PCDHGC3 PCDHGC4 PDGFRA PGAP1 PGAP6 PIEZO1 PIGR PIGT PKD1 PKD2 PLAUR PLXDC2 PLXNA1 PLXNA2 PLXNA3 PLXNB1 PLXNB2 PLXNC1 PLXND1 PMEL PODXL PODXL2 PRNP PROCR PROM1 PRTG PTCH1 PTGER3 PTGFRN PTK7 PTPRB PTPRD PTPRF PTPRG PTPRJ PTPRK PTPRM PTPRS PTPRU PTPRZ1 PTTG1IP PVR QSOX2 RET RNF128 RNF13 RNF130 RNF149 RNF150 RNF43 ROBO1 ROBO2 ROR1 ROR2 RPN1 RTN4R RTN4RL2 RYK S1PR2 S1PR5 SCAP SCARB1 SCARB2 SCN4B SDK1 SDK2 SELL SEMA4B SEMA4C SEMA4D SEMA4F SEMA4G SEMA5B SEMA6A SEMA6B SEMA6C SEMA6D SEMA7A SERINC3 SERINC5 SEZ6L2 SGCB SGCE SIDT2 SIRPA SLC11A2 SLC12A2 SLC12A4 SLC12A6 SLC12A7 SLC12A9 SLC15A1 SLC1A3 SLC1A4 SLC1A5 SLC23A2 SLC26A2 SLC26A6 SLC29A1 SLC2A1 SLC2A13 SLC2A4 SLC37A3 SLC38A1 SLC39A10 SLC39A14 SLC39A6 SLC39A8 SLC3A2 SLC43A1 SLC44A1 SLC44A2 SLC45A4 SLC46A1 SLC4A7 SLC5A3 SLC60A1 SLC60A2 SLC6A11 SLC6A15 SLC6A17 SLC6A6 SLC6A8 SLC6A9 SLC7A1 SLC7A3 SLC9A6 SLC9A7 SLCO2A1 SLCO4A1 SLCO4C1 SLCO5A1 SLITRK3 SLITRK5 SORL1 SORT1 SPPL2A SSR1 STIM1 STIMATE STT3B SUCO SUSD1 SUSD2 SUSD5 SV2A SYPL1 TCTN2 TCTN3 TENM1 TENM3 TENM4 TGFBR1 TGFBR3 TGOLN2 THBD THSD1 TLR1 TLR5 TLR6 TM9SF1 TM9SF3 TMC7 TMED7 TMEFF1 TMEM123 TMEM131L TMEM132A TMEM132E TMEM178B TMEM179B TMEM219 TMEM231 TMEM245 TMEM25 TMEM62 TMEM63B TMEM67 TMEM87A TMEM8B TMEM9 TMX4 TNFRSF11A TPBG TPBGL TSPAN14 TSPAN15 TSPAN2 TSPAN3 TSPAN31 TSPAN6 TSPAN9 TTYH3 TXNDC15 TYRO3 UGT8 ULBP3 VASN VIPR1 VSIR VSTM4 ZP4
